Paper: PMC2877747
Gene lists read by software from the paper's tables and supplementary files (Rummagene). Names were converted to human gene symbols, whatever the organism studied; row order is not kept.

Column: ppat.1000921.s005.docx-1-Symbol
Caption: in which expression was increased or decreased compared to untreated controls are listed in **Table S1**  Gene accession numbers.(0.01 MB DOCX)  Click here for additional data file
Genes (5): NOS2 NCF1 GCH1 SOD2 NOX5
